Paper: PMC6476921 (part 1 of 3)
Source: Rummagene, which extracts columns of genes from supplementary tables. Genes are given as human symbols even where the study used another organism, and not in the table's order.

Column: Data_Sheet_1.xlsx-Whole_cell_proteomics-Unnamed_0
Caption: lysates, and nuclear and cytoplasmic fractions from VICs cultured in NM, OM, or PM (**Supplemental Data File 1**)  Click here for additional data file
Genes (2088): AAK1, AAMDC, AARS1, ABCC1, ABCC3, ABCD1, ABCD3, ABCE1, ABCF1, ABCF2, ABHD14B, ABLIM1, ABR, ACAA1, ACAA2, ACACA, ACAD9, ACADS, ACADVL, ACAP2, ACAT1, ACAT2, ACBD3, ACIN1, ACLY, ACO1, ACO2, ACOT2, ACOT7, ACOT9, ACP1, ACP2, ACSL3, ACSS2, ACTA2, ACTB, ACTBL2, ACTL6A, ACTN1, ACTN4, ACTR1A, ACTR3, ADAM10, ADAM9, ADAR, ADD1, ADD3, ADH1B, ADH5, ADIRF, ADK, ADNP, ADPRS, ADRA2A, ADRM1, ADSS2, AFAP1, AGFG1, AGL, AGO2, AGPS, AHCY, AHCYL1, AHNAK, AHNAK2, AHR, AHSA1, AHSG, AIFM1, AIMP1, AIP, AK1, AK2, AK3, AK4, AKAP12, AKAP8L, AKR1A1, AKR1B1, AKR1C2, AKR1C3, AKR7A2, ALAD, ALB, ALCAM, ALDH16A1, ALDH18A1, ALDH1A1, ALDH1A3, ALDH1B1, ALDH1L1, ALDH1L2, ALDH2, ALDH3A1, ALDH3A2, ALDH4A1, ALDH6A1, ALDH7A1, ALDH9A1, ALDOA, ALDOC, ALG5, ALPL, ALYREF, AMPD2, ANK3, ANKFY1, ANKRD44, ANO6, ANP32A, ANP32B, ANP32E, ANPEP, ANTXR1, ANXA1, ANXA11, ANXA2, ANXA3, ANXA4, ANXA5, ANXA6, ANXA7, AP1M1, AP2A1, AP2A2, AP2B1, AP2M1, AP3B1, AP3D1, AP3S1, APEH, APEX1, API5, APMAP, APOL2, APOOL, APP, APPL1, APPL2, APRT, ARCN1, ARF3, ARF4, ARF5, ARFGAP1, ARFGAP2, ARFGAP3, ARFIP1, ARHGAP1, ARHGAP17, ARHGAP18, ARHGDIA, ARHGEF17, ARHGEF2, ARHGEF7, ARL3, ARL6IP5, ARL8A, ARMCX2, ARMCX3, ARPC1B, ARPC2, ARPC3, ARPC4, ARPC5L, ARSA, ARSB, ASAH1, ASCC3, ASNS, ASPH, ASPSCR1, ASS1, ATAD3A, ATG3, ATIC, ATM, ATOX1, ATP13A1, ATP1A1, ATP1B1, ATP1B3, ATP2A2, ATP2B4, ATP2C1, ATP5F1A, ATP5F1B, ATP5F1C, ATP5F1D, ATP5ME, ATP5PB, ATP5PD, ATP5PF, ATP5PO, ATP6V0A1, ATP6V0D1, ATP6V1A, ATP6V1B2, ATP6V1G1, ATXN10, ATXN2, ATXN2L, B2M, BABAM1, BAD, BAG2, BAG3, BANF1, BASP1, BAX, BAZ1B, BCAM, BCAP29, BCAP31, BCAR1, BCAS2, BCL2L2, BCL9L, BCLAF1, BDH2, BGN, BICC1, BID, BKGD, BLVRA, BLVRB, BPGM, BPNT1, BSG, BST1, BUB3, BZW1, C1orf198, CACNA2D1, CACYBP, CAD, CALB2, CALD1, CALM2, CALR, CALU, CAMK2D, CAND1, CANX, CAP1, CAP2, CAPG, CAPN1, CAPN2, CAPNS1, CAPRIN1, CAPS, CAPZA1, CAPZA2, CAPZB, CARMIL1, CARS1, CASP3, CAST, CAT, CAV1, CAVIN1, CAVIN2, CAVIN3, CBR1, CBR3, CBX1, CBX3, CBX5, CCAR1, CCAR2, CCDC102A, CCDC124, CCDC22, CCDC47, CCDC50, CCDC6, CCDC80, CCDC86, CCN1, CCN2, CCNYL1, CCS, CCT2, CCT3, CCT4, CCT5, CCT6A, CCT7, CCT8, CD14, CD2BP2, CD44, CD47, CD59, CD9, CD99, CDC37, CDC42, CDC42BPA, CDC42BPB, CDC42EP1, CDC42EP4, CDC5L, CDH11, CDH13, CDK11B, CDK5, CDK5RAP3, CDK6, CDKN2AIP, CDV3, CEMIP, CEP170, CERCAM, CES1, CFH, CFL1, CGGBP1, CGNL1, CGREF1, CHAMP1, CHCHD3, CHD4, CHID1, CHMP4B, CHMP5, CHORDC1, CIRBP, CISD1, CKAP4, CKAP5, CKB, CLCC1, CLIC1, CLIC4, CLINT1, CLIP1, CLPTM1, CLTA, CLTB, CLTC, CLU, CMAS, CMBL, CMPK1, CNBP, CNDP2, CNN1, CNN2, CNN3, CNOT1, CNOT12, CNP, COA3, COL12A1, COL14A1, COL16A1, COL1A1, COL1A2, COL3A1, COL4A1, COL4A2, COL5A1, COL5A2, COL6A1, COL6A2, COL6A3, COMT, COPA, COPB1, COPB2, COPE, COPG1, COPS2, COPS3, COPS4, COPS6, COPS8, COPZ1, COPZ2, CORO1B, CORO1C, COTL1, COX4I1, COX5A, COX5B, COX6C, COX7A2, CPNE1, CPNE3, CPOX, CPQ, CPSF1, CPSF2, CPSF6, CPSF7, CPT1A, CRAT, CREB1, CREBBP, CRELD1, CRIP2, CRK, CRKL, CRLF1, CRTAP, CRYAB, CRYZ, CS, CSDE1, CSE1L, CSNK2A1, CSRP1, CSRP2, CSTB, CTNNA1, CTNNAL1, CTNNB1, CTNNBL1, CTNND1, CTPS1, CTSA, CTSB, CTSD, CTSZ, CTTN, CUL2, CUL3, CUL4B, CUX1, CYB5A, CYB5R3, CYBRD1, CYCS, CYFIP1, CYP1B1, CYP51A1, CYTH3, CZIB, DAAM1, DAB2, DAPK1, DAPK3, DARS1, DAZAP1, DBI, DBN1, DCD, DCTN1, DCTN2, DCTN4, DCTN5, DDAH1, DDAH2, DDB1, DDI2, DDOST, DDR2, DDRGK1, DDT, DDX1, DDX17, DDX19B, DDX21, DDX23, DDX39B, DDX3X, DDX42, DDX46, DDX5, DDX6, DECR1, DEK, DENR, DEPTOR, DFFA, DGKA, DHCR24, DHCR7, DHRS7, DHX15, DHX16, DHX30, DHX9, DIABLO, DIDO1, DIS3, DKC1, DLAT, DLD, DLG1, DLST, DNAJA1, DNAJB1, DNAJB11, DNAJB2, DNAJB4, DNAJC1, DNAJC10, DNAJC13, DNAJC3, DNAJC8, DNAJC9, DNASE2, DNM1L, DNM2, DNMBP, DNPEP, DOCK5, DOCK7, DPP3, DPP4, DPP7, DPP9, DPYSL2, DPYSL3, DRG1, DSTN, DTD1, DTX3L, DYNC1H1, DYNC1I2, DYNC1LI1, DYNC1LI2, DYNLL1, DYNLRB1, ECE1, ECH1, ECHDC1, ECHS1, ECI1, ECPAS, EDC4, EDF1, EEA1, EEF1A1, EEF1B2, EEF1G, EEF2, EFEMP1, EFTUD2, EGFR, EHBP1, EHBP1L1, EHD1, EHD2, EHD4, EIF1AY, EIF2A, EIF2S1, EIF2S2, EIF2S3, EIF3A, EIF3B, EIF3C, EIF3D, EIF3E, EIF3F, EIF3I, EIF3J, EIF3K, EIF3L, EIF4A1, EIF4A3, EIF4B, EIF4G1, EIF4G2, EIF4H, EIF5, EIF5A, EIF5B, EIF6, ELAVL1, ELF1, ELMO2, ELOC, EMC2, EMC4, EMD, EML3, EML4, ENAH, ENDOD1, ENG, ENO1, ENO2, EOGT, EPB41L2, EPHA2, EPHX1, EPN1, EPRS1, EPS15, EPS15L1, EPS8, ERC1, ERCC6, ERH, ERLIN1, ERLIN2, ERO1A, ERP29, ERP44, ESD, ESYT1, ESYT2, ETF1, ETFA, ETFB, ETHE1, EVA1B, EWSR1, EXOC1, EXOC2, EXOC4, EXOC6B, EXOC7, EXOSC2, EZR, FABP3, FABP5, FADS2, FAHD2A, FAM114A1, FAM120A, FAM177A1, FAM234A, FAM3C, FAM50A, FAP, FARP1, FARSA, FARSB, FAS, FASN, FAU, FBL, FBLIM1, FBLN2, FBN1, FDPS, FEN1, FERMT2, FERMT3, FGD4, FGF2, FH, FHIP2A, FHL1, FHL2, FHL3, FILIP1L, FIP1L1, FKBP10, FKBP11, FKBP15, FKBP2, FKBP3, FKBP4, FKBP7, FKBP8, FKBP9, FLII, FLNA, FLNB, FLNC, FLOT1, FMR1, FN1, FNDC3B, FSCN1, FSTL1, FTH1, FTL, FTSJ3, FUBP1, FUBP3, FUS, FXR1, FXR2, FYCO1, G3BP1, G3BP2, G6PD, GAA, GAB1, GALK1, GALM, GALNT1, GALNT2, GANAB, GAP43, GAPDH, GART, GAS6, GATA6, GATAD2A, GATAD2B, GBA1, GBE1, GBF1, GBP1, GCLM, GCN1, GDI1, GDI2, GET3, GFAP, GFPT1, GFPT2, GFUS, GGCT, GGT5, GGT7, GIGYF2, GIPC1, GJA1, GLB1, GLG1, GLIPR2, GLOD4, GLRX, GLRX3, GLS, GLUD1, GLUL, GMFB, GMPPA, GMPPB, GMPS, GNA11, GNA13, GNAI2, GNAQ, GNAS, GNB1, GNB2, GNG12, GNL1, GNL3, GNS, GOLGA2, GOLGA3, GOLGB1, GOLIM4, GOLPH3, GOLT1B, GOPC, GORASP2, GOT1, GOT2, GPD2, GPI, GPKOW, GPN1, GPS1, GPX1, GPX8, GRB2, GRHPR, GRN, GRPEL1, GSDME, GSN, GSPT1, GSR, GSS, GSTK1, GSTM2, GSTM3, GSTO1, GSTP1, GTF2I, GUSB, GYG1, H1-0, H1-10, H1-3, H1-5, H2AC11, H2BC18, H4C1, HACD3, HADH, HADHA, HADHB, HAGH, HARS1, HBA1, HBB, HCFC1, HDGF, HDGFL2, HDGFL3, HDLBP, HEBP1, HEBP2, HECTD1, HECW2, HEXA, HEXB, HGS, HIBADH, HINT1, HK1, HLA-A, HM13, HMGA1, HMGA2, HMGB1, HMGB2, HMGCL, HMGCS1, HMGN1, HMGN2, HMGN3, HMOX2, HNRNPA0, HNRNPA1, HNRNPA2B1, HNRNPA3, HNRNPAB, HNRNPC, HNRNPD, HNRNPDL, HNRNPF, HNRNPH1, HNRNPH2, HNRNPH3, HNRNPK, HNRNPL, HNRNPLL, HNRNPM, HNRNPR, HNRNPU, HNRNPUL1, HNRNPUL2, HOOK3, HP1BP3, HPRT1, HRNR, HSD17B10, HSD17B12, HSD17B4, HSP90AA1, HSP90AB1, HSP90B1, HSPA12A, HSPA1A, HSPA2, HSPA4, HSPA5, HSPA8, HSPA9, HSPB1, HSPB6, HSPD1, HSPE1, HSPG2, HSPH1, HTATSF1, HUWE1, HYOU1, IAH1, IARS1, IARS2, ICAM1, IDE, IDH1, IDH2, IDH3A, IDUA, IER3IP1, IFI16, IGBP1, IGF2BP3, IGFBP2, IGFBP4, IGFBP7, IKBIP, IKBKG, ILF2, ILF3, ILK, IMMT, IMPACT, IMPDH2, INF2, IPO5, IPO7, IPO8, IQGAP1, IRAG1, IRF2BP2, IRF2BPL, IRGQ, IST1, ISYNA1, ITGA1, ITGA11, ITGA2, ITGA3, ITGA5, ITGA7, ITGA8, ITGAV, ITGB1, ITGB5, ITGBL1, ITIH2, ITSN1, IVD, IWS1, JCAD, JCHAIN, JPT1, JUP, KANK2, KARS1, KCTD12, KGD4, KHDRBS1, KHSRP, KIF1C, KIF2A, KIF5B, KLC1, KPNA1, KPNA2, KPNB1, KRI1, KRT1, KRT10, KRT14, KRT16, KRT18, KRT19, KRT2, KRT5, KRT6A, KRT7, KRT8, KRT9, KTN1, KYAT3, L3HYPDH, LACTB, LAMA5, LAMB1, LAMB2, LAMC1, LAMP1, LANCL2, LAP3, LARP4, LARP7, LARS1, LASP1, LCN1, LDB3, LDHA, LDHB, LEMD2, LEMD3, LETM1, LGALS1, LGALS3, LGALS3BP, LGMN, LIG3, LIMA1, LIMCH1, LIMS1, LIMS2, LIN7C, LMAN1, LMAN2, LMCD1, LMNA, LMNB1, LMNB2, LMOD1, LONP1, LOX, LPCAT1, LPP, LRP1, LRPAP1, LRPPRC, LRRC47, LRRC59, LRRFIP1, LRRFIP2, LSM3, LSS, LTA4H, LTBP2, LTF, LUC7L2, LUC7L3, LUZP1, LXN, LYPLA1, LZTFL1, M6PR, MACF1, MACROH2A1, MAGED2, MALT1, MAN2A1, MAN2B2, MANF, MAOA, MAOB, MAP1A, MAP1B, MAP1S, MAP2K3, MAP4, MAP4K4, MAP7D1, MAPK1, MAPK3, MAPRE1, MAPRE2, MARCKS, MARCKSL1, MAT2A, MATR3, MBOAT7, MCCC1, MCCC2, MCM3, MCTS1, MDH1, MDH2, ME1, MECP2, MEGF6, MELTF, MESD, METAP1, METAP2, MFGE8, MGARP, MGST1, MIA3, MICAL1, MICAL2, MICALL2, MID1, MINK1, MINPP1, MLEC, MOB1B, MOGS, MPC2, MPRIP, MRC2, MRE11, MRPL4, MRPS31, MSH3, MSN, MT-CO2, MTA2, MTAP, MTCH2, MTDH, MTHFD1, MTHFD1L, MTHFD2, MTPN, MTREX, MVP, MXRA7, MYBBP1A, MYCBP2, MYDGF, MYG1, MYH10, MYH11, MYH14, MYH9, MYL12A, MYL6, MYL9, MYLK, MYO18A, MYO1B, MYO1C, MYO1D, MYO1E, MYO6, MYO9B, MYOF, MYOZ2, NAA10, NACA, NADK2, NAGA, NAGK, NAGLU, NAMPT, NANS, NAP1L1, NAP1L4, NAPA, NARS1, NBN, NCBP1, NCEH1, NCK1, NCKAP1, NCLN, NDRG1, NDRG3, NDUFA5, NDUFA8, NDUFB10, NDUFB4, NDUFB8, NDUFB9, NDUFS1, NDUFS2, NDUFS3, NDUFS6, NDUFS8, NDUFV1, NDUFV2, NDUFV3, NECAP2, NEDD8-MDP1, NEK7, NEK9, NELFA, NELFB, NELFCD, NELFE, NENF, NES, NEU1, NEXN, NFASC, NFIB, NFIC, NFIX, NFU1, NHERF1, NHERF2, NHLRC2, NHP2, NIBAN1, NIBAN2, NID2, NIPSNAP1, NIPSNAP3A, NIT2, NME1, NMT1, NNMT, NNT, NOMO3, NONO, NOP10, NOP2, NOP56, NOP58, NPC2, NPEPPS, NPLOC4, NPM1, NPTN, NQO1, NQO2, NRBP1, NSDHL, NSF, NSFL1C, NSUN2, NT5C2, NT5DC1, NT5E, NUCB1, NUCB2, NUCKS1, NUCLEOLIN, NUDC, NUDT21, NUDT5, NUDT9, NUFIP2, NUMA1, NUMB, NUMBL, NUP214, NUP35, NUP54, NUP93, OAT, OCIAD1, OGDH, OGFR, OGT, OLA1, OPLAH, OPTN, OSBPL10, OSBPL8, OSGEP, OTUB1, OXCT1, OXR1, OXSR1, P3H1, P3H3, P4HA1, P4HA2, P4HB, PA2G4, PABPC1, PABPC4, PACS1, PACSIN2, PAFAH1B1, PAFAH1B3, PAICS, PAK2, PALLD, PALM2AKAP2, PALMD, PAPSS1, PAPSS2, PARK7, PARP1, PARP4, PARVA, PAWR, PCBP1, PCBP2, PCK2, PCMT1, PCNA, PCNP, PCOLCE, PCYOX1, PCYT1A, PDAP1, PDCD4, PDCD5, PDCD6, PDCD6IP, PDE5A, PDGFRA, PDGFRB, PDHA1, PDHB, PDIA3, PDIA4, PDIA5, PDIA6, PDK3, PDLIM1, PDLIM2, PDLIM3, PDLIM4, PDLIM5, PDLIM7, PDP1, PDS5A, PDS5B, PDXK, PEA15, PEAK1, PEBP1, PEDS1, PFDN2, PFDN4, PFDN6, PFKL, PFKM, PFKP, PFN1, PFN2, PGAM1, PGD, PGK1, PGLS, PGM1, PGM2, PGM3, PGM5, PGRMC1, PGRMC2, PHB1, PHB2, PHF5A, PHF6, PHGDH, PHLDB1, PHPT1, PI4KA, PICALM, PITPNB, PITRM1, PKD2, PKHD1L1, PKM, PLA2G15, PLA2G4A, PLAA, PLAT, PLBD2, PLD3, PLEC, PLEKHO2, PLIN3, PLOD1, PLOD2, PLOD3, PLP2, PLPP3, PLS3, PLSCR1, PLSCR3, PLSCR4, PLXNB2, PML, PMM2, PNKP, PNN, PNP, POFUT1, POGLUT3, POGZ, POLDIP3, POLR1C, POLR1G, POLR2A, POLR2E, POP1, PPA1, PPFIA1, PPFIBP1, PPIA, PPIB, PPIH, PPIL1, PPL, PPM1B, PPM1G, PPME1, PPP1CA, PPP1CB, PPP1R11, PPP1R12A, PPP1R12B, PPP1R12C, PPP1R13L, PPP1R14B, PPP1R18, PPP1R1B, PPP1R7, PPP2R1A, PPP2R2A, PPP2R5D, PPP3CA, PPP4R1, PPT1, PQBP1, PRCP, PRDX1, PRDX2, PRDX3, PRDX4, PRDX5, PRDX6, PREP, PRKAA1, PRKACA, PRKACB, PRKAR1A, PRKAR2A, PRKCA, PRKCD, PRKCSH, PRKD1, PRKDC, PRKG1, PRMT1, PRP4K, PRPF19, PRPF3, PRPF31, PRPF38B, PRPF4, PRPF40A, PRPF6, PRPF8, PRPS1, PRRC2A, PRRC2B, PRRC2C, PRRX1, PRUNE2, PSAP, PSAT1, PSIP1, PSMA1, PSMA3, PSMA4, PSMA5, PSMA6, PSMA7, PSMB1, PSMB4, PSMB5, PSMB6, PSMB7, PSMB9, PSMC1, PSMC2, PSMC3, PSMC4, PSMC5, PSMC6, PSMD1, PSMD10, PSMD11, PSMD12, PSMD13, PSMD14, PSMD2, PSMD3, PSMD4, PSMD5, PSMD6, PSMD9, PSME1, PSME2, PSMF1, PSPC1, PTBP1, PTCD3, PTGES3, PTGFRN, PTGIS, PTGR1, PTGS1, PTK2, PTMA, PTMS, PTP4A2, PTPA, PTPN1, PTPN11, PTPN12, PTPN23, PUF60, PUM1, PURA, PURB, PVR, PXDN, PXN, PYGB, PYGL, PYM1, QDPR, QKI, QNG1, RAB11B, RAB11FIP5, RAB12, RAB13, RAB14, RAB18, RAB1A, RAB23, RAB2A, RAB32, RAB35, RAB3GAP1, RAB5B, RAB5C, RAB7A, RAB8A, RAB8B, RABGAP1, RABGEF1, RAC1, RACK1, RAD23B, RAD50, RAI14, RALA, RALY, RAMAC, RAN, RANBP1, RANBP2, RANGAP1, RAP1B, RAPH1, RARS1, RBBP4, RBFOX2, RBM10, RBM14, RBM15, RBM25, RBM26, RBM3, RBM34, RBM39, RBM4, RBM5, RBM8A, RBMS2, RBMX, RBPMS, RCC1, RCN1, RCN2, RCN3, RDH11, RDX, RECK, RECQL, REEP5, RELA, RERE, REXO2, RFC1, RFC2, RFTN1, RHOA, RHOG, RIC8A, RMDN1, RNF20, RNH1, RNMT, RNPEP, RO60, ROCK1, ROCK2, RPA1, RPL10, RPL10A, RPL11, RPL12, RPL13, RPL13A, RPL14, RPL15, RPL17, RPL18, RPL18A, RPL19, RPL21, RPL22, RPL23, RPL23A, RPL24, RPL27, RPL27A, RPL28, RPL29, RPL3, RPL30, RPL31, RPL32, RPL34, RPL35, RPL35A, RPL36, RPL36AL, RPL38, RPL4, RPL5, RPL6, RPL7, RPL7A, RPL8, RPL9, RPLP0, RPLP2, RPN1, RPN2, RPRD2, RPS10, RPS11, RPS12, RPS14, RPS15, RPS15A, RPS16, RPS17, RPS18, RPS19, RPS2, RPS20, RPS21, RPS23, RPS24, RPS25, RPS26, RPS27, RPS27A, RPS27L, RPS28, RPS3, RPS3A, RPS4X, RPS5, RPS6, RPS8, RPS9, RPSA2, RRAGD, RRAS, RRBP1, RRM2B, RRP9, RSL1D1, RSU1, RTCB, RTN4, RTRAF, RUFY1, RUVBL1, RUVBL2, S100A10, S100A11, S100A13, S100A16, S100A4, S100A6, S100A9, SAE1, SAMHD1, SART1, SART3, SASH1, SBDS, SCAF11, SCAF4, SCAF8, SCAMP1, SCAMP3, SCARB2, SCCPDH, SCFD1, SCP2, SCPEP1, SCRN1, SCYL1, SDF4, SDHA, SDHB, SEC13, SEC16A, SEC22B, SEC23A, SEC23IP, SEC24A, SEC24C, SEC24D, SEC31A, SEC61A1, SEC61B, SEC62, SEC63, SELENBP1, SEPHS1, SERBP1, SERF2, SERPINB1, SERPINB2, SERPINB6, SERPINB9, SERPINH1, SET, SETD7, SF1, SF3A1, SF3A3, SF3B1, SF3B2, SF3B3, SFPQ, SFXN1, SFXN3, SGSH, SGTA, SH3BGRL, SH3BGRL3, SH3D19, SH3GL1, SH3GLB1, SH3KBP1, SH3PXD2B, SHC1, SKIC2, SKIC3, SKP1, SLAIN2, SLC12A4, SLC16A1, SLC1A4, SLC1A5, SLC25A1, SLC25A10, SLC25A11, SLC25A13, SLC25A3, SLC25A5, SLC25A6, SLC26A4, SLC2A1, SLC3A2, SLC44A2, SLC4A1AP, SLC4A2, SLC4A7, SLC7A5, SLIRP, SLIT3, SLK, SMARCA2, SMARCA4, SMARCC2, SMARCE1, SMC1A, SMC3, SMCHD1, SMTN, SNAP23, SNAP29, SND1, SNRNP200, SNRNP70, SNRPA, SNRPA1, SNRPB, SNRPC, SNRPD2, SNRPD3, SNRPF, SNTB2, SNW1, SNX1, SNX12, SNX18, SNX2, SNX3, SNX4, SNX6, SNX9, SOD2, SORBS1, SORBS2, SORBS3, SORT1, SP100, SPAG9, SPARC, SPATS2L, SPCS1, SPCS2, SPCS3, SPECC1, SPECC1L, SPR, SPTAN1, SPTBN1, SPTLC1, SQOR, SQSTM1, SRA1, SRI, SRM, SRP14, SRP68, SRP72, SRP9, SRPK1, SRPK2, SRPRA, SRPRB, SRR, SRRM1, SRRM2, SRRT, SRSF1, SRSF11, SRSF2, SRSF3, SRSF6, SRSF7, SRSF9, SSB, SSBP1, SSR1, SSR4, SSRP1, ST13, STAM, STARD5, STAT1, STAT2, STAT3, STAU1, STBD1, STEAP4, STIM1, STIP1, STK24, STK38L, STMN1, STOM, STOML2, STRAP, STRN3, STT3A, STT3B, STX12, STX7, STXBP1, STXBP3, SUB1, SUCLA2, SUCLG1, SUCLG2, SUGT1, SULT1A1, SUMF2, SUN1, SUPT16H, SUPT5H, SURF4, SUSD2, SVIL, SWAP70, SYNC, SYNCRIP, SYNE3, SYNM, SYNPO, SYNPO2, TAF15, TAGLN, TAGLN2, TALDO1, TAP1, TARDBP, TARS1, TBC1D10A, TBC1D13, TBC1D15, TBC1D2B, TBC1D5, TBC1D9B, TBCA, TBCB, TBL2, TCEAL3, TCEAL4, TCERG1, TCF25, TCIRG1, TCOF1, TCP1, TERF2IP, TES, TFAM, TFG, TFRC, TGFB1I1, TGM2, TGOLN2, THBS1, THBS2, THBS3, THOP1, THRAP3, THY1, TIAL1, TICAM2, TIGAR, TIMM13, TIMM44, TINAGL1, TJP1, TJP2, TKFC, TKT, TLN1, TLN2, TM9SF1, TM9SF3, TMA7, TMED10, TMED4, TMED9, TMEM109, TMEM165, TMEM43, TMOD3, TMPO, TMSB4X, TMT1A, TMX3, TNPO1, TNS1, TNS3, TNXB, TOLLIP, TOM1, TOMM22, TOMM70, TOP1, TOP2B, TOR1A, TOR1AIP1, TOR1AIP2, TOX4, TP53BP1, TP53I11, TPD52L2, TPI1, TPM1, TPM2, TPM3, TPM4, TPP2, TPR, TPT1, TRA2A, TRA2B, TRAP1, TRAPPC3, TRIM25, TRIM28, TRIM56, TRIOBP, TRIP10, TRIP11, TRIP12, TRIP4, TRIP6, TRIR, TRMT1, TRMT112, TRMT1L, TRPV2, TSEN15, TSG101, TSLIG3A, TSLIG3B, TSN, TSNAX, TST, TTLL12, TUBA1C, TUBA4A, TUBB, TUBB2A, TUBB4B, TUBB6, TUFM, TWF1, TXLNA, TXN, TXNDC5, TXNL1, TXNRD1, TXNRD2, TYMP, U2AF1, U2AF2, UACA, UAP1, UBA1, UBA2, UBA3, UBA6, UBA7, UBAP2L, UBE2D3, UBE2H, UBE2I, UBE2K, UBE2L3, UBE2M, UBE2N, UBE2Z, UBL5, UBR4, UBR5, UBTF, UBXN1, UCHL1, UCHL3, UFC1, UFD1, UFL1, UFM1, UGDH, UGGT1, UGP2, UHRF2, UPF1, UQCRC1, UQCRC2, UROD, USO1, USP10, USP14, USP39, USP47, USP48, USP5, USP7, USP9X, UTRN, VAMP3, VAMP5, VAMP7, VAPA, VAPB, VARS1, VASP, VAT1, VBP1, VCAN, VCL, VCP, VDAC1, VDAC2, VDAC3, VIM, VPS26A, VPS26B, VPS33B, VPS35, VPS4A, VWA5A, WARS1, WASF2, WASHC5, WBP11, WDR1, WDR44, XPNPEP1, XPO1, XRCC1, XRCC5, XRCC6, XRN2, YAP1, YARS1, YBX1, YJEFN3, YKT6, YLPM1, YTHDF3, YWHAE, YWHAG, YWHAH, YWHAQ, YWHAZ, ZC3H11A, ZC3H4, ZC3H7A, ZC3HAV1, ZC3HC1, ZEB2, ZFR, ZHX2, ZMPSTE24, ZNF207, ZNF638, ZPR1, ZRANB2, ZYX
